Paper: PMC8668991
Gene lists read by software from the paper's tables and supplementary files (Rummagene). Names were converted to human gene symbols, whatever the organism studied; row order is not kept.

Column: mmc2.xlsx-Undifferentiated-Gene_names
Caption: differences in protein AMPylations between undifferentiated and differentiated iNGN cells (Figures 2B and S1, **Tables S1**)  Table S1. Chemical proteomics in iNGNs U, related to Figure 2
Genes (94): LRRC47, CTSC, DARS1, ACAT2, TPM4, ADAR, LTA4H, VASP, PDLIM1, CYC1, SRSF1, PSMC3, HNRNPD, RRBP1, GTPBP1, CTSA, FERMT2, WARS1, GPS1, NUCLEOLIN, ERVH48-1, CLASP2, EEF1D, PFKP, CACYBP, CUL3, PCK2, PSMD6, TRMT6, U2AF2, ACP2, PSMB1, LASP1, MIF, CTSB, NUP98, UCHL1, MAPRE1, GNB1, PRPF40A, VAPA, PGK1, TRIM71, ACTR2, MYL6, CKMT1A, MCM7, UPF1, DPP3, PAFAH1B1, OXSR1, PPME1, ANXA5, ACO2, CRABP1, YARS1, PNPLA4, PABPC4, PSMA7, IGF2BP1, ADSL, IMMT, SDHA, DNAJC7, PSMB2, FDPS, CCT7, MAT2B, PDLIM7, LIMD2, SUGT1, MTHFD1L, GLOD4, PLD3, NSUN2, AGO1, VAT1, PPP5C, PPP2R1A, NSDHL, CCT3, RUVBL1, AP1G1, LYPLA2, PRPF19, PSAT1, EWSR1, PSMC5, GOT2, YTHDC1, SEPHS1, SLC3A2, ACAA2, DPPA4

Column: mmc6.xlsx-96_h-Gene_names
Caption: undifferentiated and differentiated iNGN cells (Figures 2B and S1, Tables S1, S2, S3, S4, **S5**)  Table S5. Chemical proteomics in iNGNs 96, related to Figure 2
Genes (39): ABHD6, CTSB, EPPK1, SNRPD1, PSMC4, COPB2, SERPINE2, SLC25A5, TARDBP, BUB3, SLC25A13, SP3, ACAT2, NDUFA9, PFKP, PNPLA4, PSMD1, IDH1, SEPTIN7, CSE1L, GAA, ATP5F1B, EEF1D, MOGS, HSPA4, SF3B1, MIF, HYOU1, ACP2, CTSC, APEH, SLC3A2, SERPINH1, PLD3, EWSR1, RAB7A, SEPTIN11, SLC25A3, OCIAD2

Column: mmc7.xlsx-10_d-Gene_names
Caption: and differentiated iNGN cells (Figures 2B and S1, Tables S1, S2, S3, S4, S5, **S6**)  Table S6. Chemical proteomics in iNGNs 10 d, related to Figure 2
Genes (47): PLBD2, TPP1, CALR, ENO2, HNRNPF, LYPLA2, CCT3, ECPAS, ASNS, PLD3, PSMB4, MIF, PPME1, SLC3A2, CHID1, SCPEP1, DPP3, CTSA, TRAP1, CTSD, ABHD6, HYOU1, TPP2, FDFT1, APEH, PNPLA4, ACTR3, PFKP, FH, COPS3, MEPCE, GAA, CES2, GATM, HSP90B1, PSMC3, UQCRQ, ARSB, CTSB, CTSC, PFKM, SCARB2, RALY, EIF5, PFAS, ACP2, CEMIP2

Column: mmc4.xlsx-48_h-Gene_names
Caption: AMPylations between undifferentiated and differentiated iNGN cells (Figures 2B and S1, Tables S1, S2, **S3**)  Table S3. Chemical proteomics in iNGNs 48 h, related to Figure 2
Genes (25): APEH, DRG1, PSAT1, PNPLA4, CARS1, CALD1, TCF25, UPF1, PFKL, TM9SF2, ACP2, PPME1, STXBP1, IMMT, CTSC, RUVBL2, PFKP, ABHD6, WDR18, TPP1, PLD3, CYB5R1, SLC25A3, MIF, RPS21

Column: mmc5.xlsx-72_h-Gene_names
Caption: between undifferentiated and differentiated iNGN cells (Figures 2B and S1, Tables S1, S2, S3, **S4**)  Table S4. Chemical proteomics in iNGNs 72, related to Figure 2
Genes (93): ESD, EIF3E, VAT1, NSDHL, PTBP1, RPSA, CSNK2A2, ACP2, UGP2, CNDP2, ABHD6, WARS1, CCT2, PSMC2, SUPT16H, PLD3, IGF2BP3, GCN1, PFKP, CARM1, ACTR2, APEH, TARS1, MAP1B, CSNK2B, XRN2, LRPPRC, NARS1, LIN28A, DNAJA1, LDHA, CTSC, CASP3, ACAA2, ASNS, SLC2A1, PGD, ATIC, RPL10A, PHB1, SLC25A1, EEF1D, ILF3, IMPDH2, HNRNPD, HNRNPC, MCM7, ATP6V1H, PSAT1, CBS, SHMT2, ACTN4, HNRNPH3, BLMH, ANXA6, SLC25A3, IGF2BP1, SLC3A2, TPP1, GNAO1, PPP2R1A, ASS1, PSMC6, ADAR, RPL12, GPI, SF3B3, ACAT2, TLN1, SEPTIN7, SLC25A5, HSP90B1, SYNCRIP, PNPLA4, AARS1, PPP2CA, ARID3B, HYOU1, DHCR7, PABPC1, SF1, PDIA6, CCT5, PSMB6, GAA, FTH1, HK1, VASP, HSD17B4, PSMC4, PRPF19, NNT, IDH1

Column: mmc3.xlsx-24_h-Gene_names
Caption: protein AMPylations between undifferentiated and differentiated iNGN cells (Figures 2B and S1, Tables S1, **S2**)  Table S2. Chemical proteomics in iNGNs 24 h, related to Figure 2
Genes (56): RUVBL1, RBM14, AKR7A2, PSMC3, TAGLN, CYFIP1, KTN1, SRSF2, PNPLA4, PCK2, MPST, CYB5R3, RBM39, SUPT16H, DNAJB12, FUS, CYP2S1, MOGS, ASNS, BOLA2, BCLAF1, TPX2, FARSB, IDH1, MTA3, CYB5R1, ECI1, LSM12, G3BP1, USO1, SEPTIN7, MRPS5, PLD3, PSPC1, FDPS, CARS1, ME2, USP39, STRBP, DPPA4, MRPL15, SRSF1, COPS2, RNPEP, RPS13, NUCLEOLIN, TM9SF3, PSMB6, CTSC, RRP1, WARS1, TMED10, CDK1, LETM1, PPP2CA, SF3B2

Column: mmc8.xlsx-Full_proteome-Gene_names
Caption: of the cells and the progress of neuronal differentiation and maturation (Figure S3 and **Tables S7**)  Table S7. Full proteome analysis, related to Figure 2
Genes (2253): NASP, PSPH, DPPA4, RNH1, RCN2, HSPA14, OXSR1, BCAS2, SH3PXD2B, PPA2, LIG1, POLA1, LDHB, ATP6V1C1, ERVH48-1, SLC25A4, COPE, RIC8A, PTRH2, PLOD1, PCMT1, CBX5, FDXR, RPS15A, RAB2A, TCF3, TPM1, ASPH, BCAT1, ANXA5, MAPK8, UQCRB, NDUFS8, ARPC1A, SUPT16H, PTPRF, CPNE1, MTHFD1, UBR5, MRPL53, PPIF, PLCG1, MRPS22, INPP4A, MTA3, SMS, ETFA, PMM2, MEAK7, NCBP3, LRRC59, ZMYM2, STMN3, HNRNPUL2, SKP1, KRAS, SNRPB2, TMA7, ATP6V0A1, TSNAX, MAPT, PCK2, PRPF8, PAFAH1B1, CNOT12, DNMT1, ANKFY1, UCHL3, SDHA, VAMP2, CYP51A1, SUCLA2, GGH, ELOC, ARPC3, CAD, FAF2, SEPHS1, SNRPD2, NOL9, ALDH1B1, FAM107B, GTF2E1, SUPT5H, NUDCD3, HNRNPF, MRPL1, EPHB2, KDM3B, NDUFA10, H1-2, DDX5, PPIA, GTF3C5, TARDBP, EDC4, DRG2, PLK1, CRTAP, CCDC124, YWHAZ, RPL29, HSP90B1, ATP5PO, MAD2L1, KIF1A, VCL, MID1IP1, NEUROG1, CGN, MANF, LAMTOR1, KYAT3, NEO1, PPP2R1A, RPS3A, PXN, MGST3, RPL36, TRIO, CZIB, NQO2, HAGH, NUDT3, EDIL3, PPP1CA, DLST, PARK7, RPL13, HNRNPL, ENO1, IPO4, LUC7L3, PDHB, NUP155, KIF3B, LRCH4, STRN, IMPDH2, PPP1R7, ACP2, ROBO2, DBN1, NDUFB6, NT5C2, NARS1, PRMT1, SLC25A11, MRPL14, AKR1C1, AKAP12, OGDH, ATP6V1H, ATIC, METAP2, SCP2, TAGLN, XKR4, PCNA, YWHAQ, GJA1, NSUN2, SEPTIN3, TXLNA, PTK7, VRK1, FLNB, SET, NOVA2, H2AC6, MTCL3, COPS6, NEFH, AP2A1, SNCA, ACOT13, FUS, SLC25A24, TPM4, EZR, HNRNPH3, BCAP31, SUSD2, RUFY3, SMYD5, EIF5B, MYG1, FXR2, GRM2, PHB1, IDE, HCFC1, TMX1, PRPS2, MBP, RAC1, SAFB, IGF1R, EEF1G, ERP44, ATAD3A, CSTF1, DPYSL2, PSMC4, TIMM8A, PRPH, AKR1B1, ARHGEF2, MYO18A, DBNL, TMOD3, CHERP, ATP9A, RASA1, DDX21, CSNK1A1, PES1, PTBP3, MOB1A, LRBA, SAP30BP, MAPK1, PUF60, CPE, TCEA1, MAPK3, MAGOHB, BCAR1, HELLS, TPPP, CTBP1, RPS6, EIF2S2, MLEC, VAC14, CNN3, MRPL12, SALL4, XTBD1, SEC61B, UROD, METTL13, EML4, DCTN6, EIF2AK2, TIPRL, GPS1, CLTB, NDUFA2, GSTO1, UBAP2L, CBS, SPECC1L, SEPTIN5, AKR1C2, GTF2I, MIF, MRPL39, CEBPZ, LSM4, PDHA1, MIA3, CCT7, MRPL20, SCCPDH, MAT2B, ASMTL, GLYR1, SRPK1, PPT1, TSR1, IDI1, KIDINS220, PMEL, ACTR1A, ANK3, MCM5, AHCY, RHOB, CRABP1, HIP1R, HSDL1, RALY, CKMT1A, BCL7A, GPT2, EIF4G2, NNT, NDUFB10, SPART, G3BP2, RFC2, RBPMS2, PMVK, CTCF, RPL18, MCTS1, PLS3, SUN2, MAGT1, ZC2HC1A, HNRNPA1, NPM1, UBE2C, CIAPIN1, ARPC4, SRRT, IRGQ, CNTFR, RPS27, CACNB1, RPL15, KIAA1143, RAB6A, LMAN2, SMC2, TUBB8, ATP2B4, SEPTIN10, GLDC, SACK1D, PRPSAP2, SLC25A22, ARHGAP17, RPS29, PTCD3, MRPL38, SF1, NUTF2, SRSF3, CUTA, U2AF2, KPNA2, PRKAR2B, HADHB, UBE4B, GNG3, TXNL1, EPB41L3, ATP1A3, RPL4, CAPZA2, SEPTIN9, SESTD1, CADM1, DDX52, USO1, PABPN1, PLXNA3, LBR, COX4I1, OXCT1, EPRS1, SSR3, EIF4H, PSMD2, RPL6, PDCD6IP, CDV3, IST1, NANS, RPN1, TACC3, EBF3, PAPOLA, GLS, SF3A2, NDUFV1, ARF1, PPP2R2A, IDH2, TCF12, RPS2, ITPK1, ADNP, CCNB1, MRPL46, TOMM6, SRP54, TRMT112, NUBP2, ESRP1, SLC25A1, CPVL, ALYREF, PEPD, RAB5C, SMC4, PSMA3, IDH3B, MVD, ZC3H18, MAP2, GTF2F1, H1-4, CKAP4, BZW1, SYNE2, PNPT1, TRMT61A, BAIAP2, MRPL50, NDUFS1, SPAG9, ZRANB2, WASF2, MTHFD1L, PARP1, KPNA3, AHSA1, MRFAP1, EXOSC10, EIF5, IGF2BP3, SERPINB9, PMPCB, PRKAR2A, DNAJB1, UBQLN1, DCX, UQCRC1, VIM, FRY, EMD, NUP35, NDUFS7, KRT18, CRMP1, CSNK2A2, TXLNG, SF3A3, PGM2, HPF1, ACOT7, MAPRE3, REPS1, ACTR1B, POLR2E, MAPRE1, NEFM, TES, GAA, BSG, PGP, RACK1, NAPA, TPP2, RPL17, COX6C, SRPK2, TWF2, POLDIP2, NCKAP1, NDRG1, ADAR, PSMG1, MYH9, RPL30, CXADR, ADSL, VBP1, ABCE1, ARHGAP1, PKM, WARS1, CAP2, GAP43, TBCD, HMGCR, CLASP2, TPI1, RPS5, HNRNPK, NAE1, ARL6IP4, HSPD1, PSMD13, ACTN1, UBR4, SENP3, LIN7C, RAB3GAP2, CHTOP, MYO6, PPFIA3, DDAH2, SNRPA, SUMO1, SMU1, NOLC1, RAB8B, CYFIP1, FKBP4, SPTAN1, MRPS6, ATP5ME, ACLY, JPT1, TXNDC9, ATP5MF, COPB1, TTC5, RHEB, ETFB, CS, PPP2R5E, BACC1, CDH2, SARS2, IPO9, EPPK1, HSPA9, APPL1, GSR, PSMD7, AP2M1, NRDC, NES, EIF4A3, HNRNPC, RPL10A, GTF3C1, SLC7A5, APMAP, CRK, PPDPF, PDCD4, DNM3, ANXA3, PYCR1, PRDX6, GOT2, FTL, DNAAF5, LEMD3, PSMD9, SPTBN2, RDX, STRAP, TUFM, GMDS, HUWE1, ACADM, TRIM28, CEMIP2, PDXP, ATP6V1F, HNRNPH2, CPSF3, HINT1, RAN, MDH1, BAG6, GNAS, CHMP1B, UBE2V2, HMGB2, SACM1L, PRDX2, ARL3, DHX36, PDIA3, NBEA, BOLA2, SLC2A1, ATP1B1, ATAT1, USP14, CACNA2D1, PRDX1, STMN1, NUCKS1, STRBP, RAB13, PUM1, RPL37, NDUFB1, NOC2L, POLR2A, RPL22, PNP, GAPDH, USP10, OGT, CNPY3, MLH1, RPL3, TUBB3, P3H1, ACACA, SYNCRIP, HSPA2, RAB3A, CORO1B, IMPA2, GLRX, RPS15, RPS23, HNRNPLL, TRA2B, NUP205, PHGDH, CUL5, TIMCC, ZCCHC8, SRRM2, ACSL3, PELP1, DYNC1I2, CASK, PAK1, NUP50, GSK3A, MSN, GOPC, UPF1, CLASP1, LSS, ARCN1, SEC31A, SEC13, IVNS1ABP, RPL7, VAT1L, CARS1, REEP5, BLMH, CFL1, SCD, OGA, RBM12, ETF1, CAPZA1, DNAJB11, RAB21, LPCAT1, GNAI2, ANXA6, CCT6A, DDX19A, RPS11, EIF4B, TMX2, NAPB, APEX1, SF3B3, GPHN, TP53I11, ATXN2, EIF4EBP1, GPSM1, MRM3, PPP1R14A, BLVRA, GRIPAP1, LONP1, NDUFS5, CHD7, CCDC6, SPATS2L, ARID3A, YWHAE, SH3GLB2, HK1, TOM1, SMC1A, CMAS, LAP3, PTMA, MATR3, NUP37, TPD52L2, KIF5B, MRPL58, TMED10, COX6A1, KIF2C, ATP1A1, RPLP1, RAB1B, CCT8, CFAP298, CADM3, FLNC, RAP1GDS1, VDAC2, PSMC5, RAB18, ECH1, ADSS2, GDI2, EXOSC4, RPL5, CEP170, NAP1L4, MTAP, NACA, ATXN2L, GADD45GIP1, FKBP10, EIF3D, RPL14, RTCB, TMEFF1, AIDA, IGSF3, YAP1, LARP4, CLTC, HSP90AA1, LRSAM1, CPSF6, ATP2B1, COX5A, ATP6V1B2, ZPR1, GMFB, HDGFL2, POFUT1, TNPO3, CLINT1, CCS, HMGCS1, RECQL, GATAD2A, MRPL11, PAF1, GALNT16, PSMA2, CPSF7, POLDIP3, ITGB5, CORO1C, NELFB, BRSK2, SEC62, KHSRP, PGM2L1, TXNDC12, POR, HNRNPA3, ARPC1B, NUP188, VAPA, RPS9, ATP5F1C, VCP, ADGRL3, SNAP25, RNPS1, FIP1L1, PFKP, RPS28, NUDT21, PRKDC, LMAN1, TNPO2, SSRP1, LRRC47, DHX15, ASRGL1, RPL21, XPOT, IARS1, ATL1, CLDN6, TBCB, NCAPH, DCLK1, RPS21, SNW1, USP5, DYNLRB1, RPL7A, PDIA6, IGF2BP2, FKBP3, GNA13, RAB1A, RAB2B, MCM3, ORC2, AP2B1, CLUH, ADH5, ABCF1, HOMER3, PHF6, SMARCB1, STXBP1, NDUFA9, CCT3, CNP, FKBP1A, MRPL35, STXBP3, CNPY2, FAM50A, EBP, GPKOW, PA2G4, RPL27A, ENOPH1, TMED9, TOR1AIP1, IGF2R, RTN4, KIF21A, HSP90AB1, LIG3, FAHD1, ABCF2, HYPK, PPP4R2, ECHDC1, MDN1, WDR77, CORO7, AP3D1, AIMP1, USP7, EMC1, FABP5, NDUFA13, CTDP1, GIT1, KPNA6, LSM3, EIF3G, EIF6, MRPS34, MPST, CECR2, RPL28, DUT, NUP133, COA4, TAGLN3, TUBA1B, DLL3, PSMA7, USP39, SLC16A1, MYBBP1A, DECR1, ARID1A, VASP, GDI1, EIF3B, TKFC, FARSB, DNAJC8, EPHX1, KALRN, CARHSP1, RPS14, MTHFD2, TTLL12, ECI1, VDAC1, NAA50, CBFB, UBXN1, SS18, RPL31, CYB5R3, NCAPD2, FEN1, PAK4, DNAJA2, TFAM, MYEF2, ADD1, RANBP1, CDC42EP4, PFN1, GINS3, DEK, PRRC2A, RPS16, AP1M1, IWS1, NTRK2, AHNAK, PSMA6, UBXN4, SNX6, U2SURP, MAP1S, GPRIN1, CDC5L, SDF4, TAX1BP3, THOP1, SH3BGRL, WDR82, PDCD5, RPS13, PSMD12, LETM1, SAMHD1, VCPIP1, FBXO2, SGTA, HTATSF1, FYN, PPA1, NAA10, PITRM1, STK4, PRRC2C, SNRNP40, SRSF2, RANBP2, EXOSC3, SNRPF, HSPE1, TIA1, PCDH1, MVP, ZC3H4, ALDH9A1, ELAVL4, NLGN2, CDC42BPB, DNAJC19, ACTG1, CKS2, MT-CO2, MLLT11, TPT1, EEF2, BANF1, GLOD4, MVB12B, SDHB, CHMP5, PSMD4, HDGF, MTCH1, MYCBP, PRDX3, XPO1, ATP5PD, CWC22, DDX1, EIF3M, YWHAG, GIT2, C11orf98, PSMC1, SF3A1, LIN7A, TMED4, CETN2, LUC7L, DDX42, TSG101, GCN1, CDH1, MARK1, TMSB4X, DHX9, EIF3A, DUSP3, HDHD2, UBLCP1, COX5B, LAMB1, ELOB, HSPA8, NAV1, VPS4B, HNRNPUL1, GTF2F2, AFDN, ERLIN2, EIF3H, YARS2, GFM1, CCT5, RRP15, PCSK1N, PSMB1, BPHL, MYO1B, PAICS, DTYMK, S100A13, SNX5, NCKIPSD, RARS1, EIF3E, BYSL, PDCD10, RPLP2, CRIP2, DRG1, CHMP6, ADD2, HSPH1, TLN2, BCLAF1, RAB3GAP1, AKR1A1, CDK1, ARHGEF1, RPL22L1, GEMIN5, ATP6V1D, DNM2, SRSF1, KLC1, NAPG, LARP1, TMA16, MAP2K2, TOMM40, PSAT1, LMNB1, SCRIB, SUGT1, CCT4, TIMM50, GSS, NDUFS4, SDF2, TPX2, DNM1, TALDO1, GALNT7, PAFAH1B3, ARHGDIA, UTF1, IDH1, ARMC6, GRSF1, MAP1LC3A, ABAT, RAVER1, CUL4B, UBE2I, RRP1B, PTBP1, DST, TKT, ARHGAP21, NRGN, RAB5A, BCCIP, RNMT, REM2, GSTP1, RPS17, SBDS, REXO2, GPX4, GTPBP4, PSMD14, MCM7, MRPL3, KIF11, ALDH7A1, ATP6V1A, CADPS, ACTN4, DNAJC7, GNAI1, RUVBL2, ZC3H14, ANXA7, COX7A2, LARS1, DIAPH1, LUC7L2, RAD50, UBA6, MAP1A, CAMKV, EWSR1, DYNC1H1, FDPS, RPL19, UCHL1, CHMP2A, CUL2, MAGED2, DNAJC11, SVIL, FASN, USP11, SLC7A3, AAMP, SMARCA4, HARS1, MTPN, SLC12A2, PRKCI, CYFIP2, MOGS, EPB41, NTMT1, RPL9, NUP93, NOB1, COL18A1, NHERF1, QPRT, CTSC, CAMSAP3, LUZP1, SCG3, KGD4, NRXN1, VPS4A, STX7, NME4, MACF1, HMGB3, PAFAH1B2, IGFBPL1, P2RX3, BPNT1, CPD, UBA2, SH3GL1, NUP153, SRI, GNG2, LTA4H, SRSF9, NME1, JUP, PSMA4, SNX9, NEFL, HMOX2, MTREX, NECAB2, MCM4, UBAP2, ARPC5, TFG, VCAN, WDR5, STRN4, TUBB4A, SUPT6H, PITPNA, PSMD10, SSBP1, PTMS, WDR47, CHMP1A, PRDX4, XRN2, DCAF7, P4HB, YARS1, SFXN3, SEC23IP, RPS8, RAB14, PLCB3, CACYBP, PSMD5, TSLIG3B, ACIN1, XPO5, GFRA2, DNAJC10, NACC1, DYNC1LI1, SNX18, AKAP8L, STT3B, COPS8, FKBP5, ZNF512, UBA5, PREP, AIFM1, SEC24C, THUMPD1, METAP1, KIF4A, EEF1A2, MRE11, POLR2L, VANGL2, TPP1, TMTC3, H3C15, MRPS27, ATP13A1, TSN, RANGAP1, SNX12, RRBP1, SORD, PPM1G, PDHX, HMBS, ATP6V1E1, STAU1, KTN1, CYCS, TXNDC17, OAT, NTPCR, ZC3HAV1, LRRC40, TFRC, RCC1, LYPLA2, HNRNPU, UBE2M, SERBP1, ANKS1A, FAM3C, NUP54, CNOT1, MGST1, DHX29, EHD4, PALM, NT5DC2, NRAS, ME2, GNS, PIP4K2B, SOD2, LCMT1, TMEM245, PRDX5, AASS, TMEM132A, ARHGAP35, CCT2, DDB1, GART, STAT1, TRAP1, NPM3, MRPS21, SEC63, RAPH1, CTNNA1, SHTN1, RPS12, CALR, RPA2, HACL2, TUBB6, NUDC, NT5DC1, SF3B2, POU5F1, LSM7, HK2, SCFD1, EIF4E, MCMBP, PPP1R21, PFKM, EEF1D, CIRBP, PPM1B, MCM2, SPCS3, GPI, PPAT, LASP1, SEMA6D, MMGT1, MRPS28, PRPF4, ISOC2, IMPDH1, VTI1A, SLC1A5, SPTA1, SLC25A5, PSPC1, DHX30, GCSH, IK, RMDN1, NCAPG, PYGB, GCDH, DARS1, XKR7, ABI1, ALDH16A1, HEXIM1, DNAJA3, HNRNPAB, NPEPPS, DIS3, ADRM1, PITPNB, ATG3, BRK1, PFDN2, CYB5B, ESYT1, MARCKS, RTRAF, RPSA, SLC25A3, GPC2, ILK, DDX6, ARL1, SLC7A6, ATP1B3, FAU, TOMM70, KLC2, RPL38, TPD52, AIMP2, SFRP2, TUBB2B, ARL6IP5, TRIP6, AFAP1, ATCAY, KHDRBS1, PRXL2A, ARFGAP2, GAPVD1, PDAP1, NIBAN2, DERA, PDLIM7, PLBD2, XPO7, CHCHD3, HTT, NONO, SON, SCO1, SMARCE1, SNX4, ARL6IP1, FBL, SMARCAD1, H4C1, CNTN2, FTO, DDX39B, ZC3H15, FARSA, LSM14B, PCBP4, UBE2K, HAT1, VPS29, FAM171A2, DHCR7, DPYSL4, VARS1, APEH, RBBP7, PTPN11, SLC25A6, IPO7, QRICH1, RAB7A, RAB34, LSG1, PPP1CB, RBM14, UGP2, SOD1, ERH, PGM3, SYN1, H1-10, ERP29, PPP2R5D, EIF2B2, CTSD, CTSB, TIMM44, ZFR, PCYOX1, TMED7, SNRNP200, TLN1, HRAS, NDUFA8, NIF3L1, MRPS7, SELENOH, NDUFA5, TMEM205, AGPS, TUBB, GMPS, FUBP1, ARG2, PPME1, PPID, PPP1CC, WDHD1, NCLN, FSCN1, ZMPSTE24, SIRT1, PSMB4, IRF3, ADI1, ALCAM, CMPK1, PPIP5K2, CYC1, COTL1, KARS1, NOP9, PSMD6, CLIC1, TRIM3, DDX17, DCXR, DPH5, NELFE, RAB5B, SRP72, DDX47, PWP1, LSM6, PSMD11, PCCB, SEMA4D, DSTN, CAPRIN1, RPL23A, UBE2L3, NUFIP2, FERMT2, PPP1R14B, SNRPD1, UGGT1, CKS1B, TUBA1A, CNN2, NUCLEOLIN, CDK6, CNDP2, AK4, UBE2O, CCDC47, CYB5R1, TAF15, L1TD1, NLN, TMEM41B, TTC39C, DPM1, ASH2L, EIF2B3, NDRG3, COPZ1, NDUFS2, TF, MARK3, UBL5, RPL23, RPS24, RAI14, PYM1, NUMA1, CRYZ, TPPP3, RBM25, MRPL47, PLD3, LYPLA1, ILF3, UFD1, VASH1, OPA1, BRIX1, LDHA, TPM3, TAGLN2, RPS4X, ALDOA, PDLIM1, PTPN1, DENR, RPA1, GDAP1L1, RPL35, SRM, MAP7D1, CBR1, ECHS1, CTBP2, CARM1, TCP1, CYB5A, KIF5C, PSMA5, BTF3L4, CORO1A, WNK2, DLGAP4, LRRC57, CDK2AP1, PSMD1, PAPSS1, POLR2B, HMGA1, DNAJC2, SMARCA5, TRMT10C, DSG2, NPLOC4, CD2AP, CAND1, MRPS2, MAP4, YBX1, CTNND1, MAP6, CNTN1, SEPTIN11, PRPF31, LMNA, G6PD, EHMT1, EHD1, SPTBN1, CBX1, MRPS9, GMIP, MDGA1, RTCA, DLAT, VIPAS39, LRPAP1, EPB41L1, CHGA, AP2S1, PLPBP, SSR4, CELSR3, VTA1, ANP32E, HDDC2, IPO5, DAZAP1, PSMB5, COL6A1, NXF1, ALDOC, RBM8A, NDUFS3, FLOT2, GNB2, HMGA2, FMN2, ABI2, IVD, PLCD1, OPTN, PODXL, NSF, DPP3, PABPC4, GLO1, ABHD12, FADS2, RPS19, AGAP3, XRCC6, API5, TRIM2, RPRD1A, PCBP2, DPYSL3, BASP1, UGDH, NDUFA7, PUS7, GNL1, TECR, MORC2, TOP2A, COPS5, SBF1, PIMREG, ELAVL1, CELF1, LMNB2, L1CAM, COLGALT1, NUP62, EIF4G1, F11R, ENAH, AARS1, SRSF5, HGS, RPS25, INA, MYH10, RPS3, AP2A2, EIF4A1, MRPL28, HADH, ALG1, ELAC2, RBBP4, PPP3CA, ALDH18A1, SCLY, CLIP2, GOLPH3L, PPP2R5B, LRPPRC, SAE1, WASF1, HSPA12A, PSMA1, NDUFA6, ITPA, CSK, ACTB, TUBA4A, MICAL1, ACAT1, ENO2, ELAVL3, DYNC1LI2, RRM1, SRGAP3, SNX1, APRT, OLA1, CYRIB, IMMT, MYDGF, SLIRP, HACD3, SUMF2, PPP1R18, PUS1, CERT1, FSD1, BZW2, PMPCA, PDIA4, FXR1, GRPEL1, ACAT2, KIF21B, PGM1, ARF5, FNTA, DCTN2, ARFGAP1, MAP1B, HSPA5, NIPSNAP1, POLR1C, MTA2, SEPTIN2, ANXA11, PFN2, ARID3B, DDOST, NAP1L1, SNRPD3, FDFT1, YLPM1, LSM5, MTMR9, CLTA, PFDN1, PDLIM4, CTNNBL1, KIF2A, DNAJA1, ILF2, WDR12, RNF20, TARS1, NOVA1, CHMP4B, COPS4, COPB2, SNX3, NAGK, GLRX3, BAX, BUB3, NLRP2, HP1BP3, TMPO, ARMCX3, CKB, RBM3, SCAMP3, PHPT1, MSH2, RPL27, RPS10, GDAP1, ABRACL, PRPF19, MBD3, AP1G1, GLB1, MRPS23, FH, PSMB7, SSB, LRP1, VPS36, PGD, PRPF40A, NUDT5, SEC23A, NSFL1C, NDC1, MYL6, AKT1, MRPL45, CNOT2, THRAP3, TJP2, RO60, CNOT9, UBE2N, FTH1, YBX3, UMPS, DRAP1, CUL3, MRPL13, ANP32A, ARFIP1, SERPINH1, PRR36, BTBD17, CFL2, EIF1, MAP7, FN3K, MSI1, SCRN1, CCAR2, MYO5A, MAP3K7, ARF4, CANX, OTUD6B, SF3B1, RBM26, GPC4, PSME2, CDC37, VAPB, DLD, KPNB1, SFXN1, PTPA, LDB1, TUBA1C, RBP1, NDUFB5, SARNP, TOP1, PLEC, MOV10, SHPK, STT3A, DCUN1D5, CTNNA2, LSM12, ATP5MG, PRKG1, C1QBP, GET3, ATP5F1B, RBM17, MRPS35, COPG2, IPO8, TMSB10, CLPTM1, TBL1XR1, TIMM8B, MAPK14, SURF4, RPL32, LIMD2, EIF3F, PPP1R17, GNB1, GSPT1, HSD17B4, PSME1, CCDC50, PCNP, GABARAPL2, SMPD3, CEP131, IQGAP1, TBC1D10B, MAT2A, PACSIN2, RPL12, DDX3Y, SALL2, ATXN10, PGAM1, SUB1, BHMT, RAB6B, EEF1B2, HNRNPA2B1, AGPAT1, CD2BP2, AP1B1, CSNK2B, DCTN5, NAA15, CIP2A, CTNND2, CYP2S1, TXN, RPA3, GPD2, DDX20, FNBP1L, BDH2, DHCR24, SRSF7, MDH2, RALA, MRPL18, TMOD2, HADHA, HNRNPD, MPP2, ECPAS, CLNS1A, SRSF6, ZMYND8, PPP1R12A, PALM2AKAP2, GLIPR2, IGF2BP1, TCERG1, RPL13A, NCSTN, CSE1L, GIGYF2, HNRNPR, CTTN, JAGN1, DNMT3B, BIN1, MRPL51, CKAP5, GANAB, NUCB1, CRKL, RTN1, RPL26, HDAC6, OSBPL8, PIN4, HDLBP, ZNF638, SMC3, POLE3, CDCA7L, PTGES2, PPP2CA, EPS15L1, PPIL1, TRIM36, EDF1, XRCC5, DCLK2, KIF3A, PDXK, TXNDC5, INPP5F, ALDH2, NSDHL, TRIR, RPN2, CNTNAP2, SPCS2, NEDD8, PDS5A, FLNA, DNAJC9, CAPZB, NMT1, PAWR, ACSL4, TMEM214, GLMN, PSME3, COPG1, CBX3, ATP8A1, KLC4, PSMB3, MCM6, SPTLC2, PEBP1, ATP5IF1, PRMT5, HSPB1, PLEKHA5, SRP14, IMPA1, MTDH, HIGD1A, PABPC1, SNX2, MARCKSL1, FKBP8, EIF2A, STK26, PSMG3, SEPTIN7, SYT1, EIF3L, UCHL5, HNRNPH1, SRPRB, CSTF3, THY1, PRKCSH, RPL24, YTHDF2, ACTL6A, TRIP10, APOE, RCOR2, SND1, PRKCE, FTSJ3, GLG1, PSIP1, NUP107, QDPR, PSMC2, FAM162A, TMEM43, PSMB6, RBM4, PGLS, COX6B1, DPYSL5, H3-3A, KCMF1, PYCR2, PSMC3, SHMT2, PC, RPL26L1, SRCIN1, CRACD, LIN28A, SMARCA1, PPIB, WBP11, TP53I3, INTS3, ACP1, SRPRA, HNRNPM, CAPNS1, TRIM71, TPR, SNRPE, MRPL15, PTBP2, RPL35A, BCR, ITGB1, METTL1, ZYX, ASCC3, AFG3L2, DCTN4, HSPA4, CSTF2, TP53BP1, GNAQ, CDK12, BCAM, RUVBL1, STIP1, CSDE1, EXOSC2, EPCAM, ARMCX2, PTGES3, ARL8A, MRPS14, CTPS1, ARVCF, PSMD8, RPS26, NUP98, RNF40, SRP9, RBM10, PAK2, EIF2S1, OCIAD2, TJP1, GORASP2, DDX46, ENY2, SNRPA1, PGK1, DNM1L, OTUB1, DCTPP1, NRBP1, SNAP91, PRRC1, NDRG4, PPP2R1B, SEH1L, YY1, HSD17B10, GSK3B, HDAC2, TCOF1, PLPPR3, ACTR2, GLUL, DCTN3, RPL18A, CWC27, FMR1, RBX1, RPS18, SEC22B, PFDN6, SH3BGRL3, TXNRD1, WDR18, KSR1, RPL11, NCAM1, MRPL16, GOLGA2, PFKL, MTCH2, MSH6, ISYNA1, CSTF2T, SST, H1-5, IGBP1, STMN2, REEP1, RGS10, FLOT1, FUBP3, NOMO1, RPL34, VAT1, G3BP1, CHEK1, GFPT1, ATAD3B, SUCLG1, COPS2, CLPP, PSMB2, EIF3K, ESD, CAP1, SNRNP70, MYO1C, TNPO1, VPS35, ENSA, RRAS2, RTN3, SNCG, CRABP2, CLIC4, YTHDC1, HMOX1, SLC3A2, ANXA1, AASDHPPT, POLD1, CPSF1, PFAS, EFTUD2, EIF4A2, USP15, TUBB2A, RBM39, EP300, PSMC6, SMARCD1, ARRB1, PBDC1, RPL8, DPY30, NCBP1, MAPRE2, NUP214, GFUS, ANK2, PRPF6, VDAC3, COPA, PLRG1, MAD1L1, KDM1A, NOP58, DDX3X, SLTM, CUL1, CDC42, ATP5F1A, EIF3I, DDX39A, ZW10, NAMPT, NFASC, XPNPEP1, GTF2A1, CPSF2, TIMM10, CXCR4, ARPC2, ACAA2, EPB41L2, RNPEP, AIP, RANBP3, HNRNPA0, UBE2S, GATM, ATP6V1G1, WDR1, SRSF11, TMEM109, PCBP1, ACTR3, SART3, PNN, EIF1B, UQCRC2, SLK, NIT2, CTNNB1, SUGP2, GRHPR, FABP3, SF3B5, SLC25A13, SARM1, AARSD1, ARPC5L, SMARCC1, CHD4, PGRMC1, TRA2A, MORF4L1, SEPTIN6, SFPQ, PPP5C, GOT1, EIF3J, ASNS, GNAI3, SH3GLB1, CALD1, ALDH4A1, TUBB4B, ACTL6B, GTPBP1, COPS3, OSBPL9, RCC2, UQCRQ, VPS33B, ATP5PB, LAD1, DPF2, GNAO1, DCTN1, STUB1, UBA1, EVL, PRKRA, HNRNPDL, PLIN3, YWHAB, NEUROG2, PLXNA4, RPL37A, CASP3, MAP4K4, SMN1, AK1, IARS2, PSMD3, BTF3, ACOT9, OGFOD1, ACO2, SRSF10, MRTO4, CDK5, UBE3A, RPS7, AK2, UNC45A, STOML2, HYOU1, GALK1, SEC23B, RHOA, RFC4, SMARCC2, CAPN1, MRPL17, SRP68, RAB10, ATP2A2, TBCA, RPS20, ASS1, YWHAH, PIN1, USP9X, GRB2, PHB2
